Paper: PMC13394947
Source: Rummagene, which extracts columns of genes from supplementary tables. Genes are given as human symbols even where the study used another organism, and not in the table's order.

Column: CAS-9999-0-s001.xlsx-Table_S3-Table_S3_List_of_curated_CAF_marker_genes; CAS-117-2496-s002.xlsx-Table_S3-Table_S3_List_of_curated_CAF_marker_genes
Genes (5): ACTA2 COL10A1 IGFBP2 MYDGF RARRES1

Column: CAS-9999-0-s001.xlsx-Table_S3-Unnamed_1; CAS-117-2496-s002.xlsx-Table_S3-Unnamed_1
Genes (12): ANGPTL6 CCL19 CCL2 CCL8 CXCL1 CXCL12 CXCL13 CXCL14 CXCL5 CXCL8 IL11 NRG1
